Paper: PMC5896562 (part 15 of 67)
Gene lists read by software from the paper's tables and supplementary files (Rummagene). Names were converted to human gene symbols, whatever the organism studied; row order is not kept.

Column: NIHMS882515-supplement-Supp_Table_4.xlsx-GSEA_Genesets_Analyzed-MRPL45
Caption: to annotate differentially enriched biological pathways (Fig. 2b, c, Extended Data Fig. 4, and **Supplementary Table 4a–f**)
Genes (1868): AAGAB, AARS1, AASS, ABCA7, ABCB6, ABCB8, ABCC4, ABCD3, ABCF2, ABHD3, ABI1, ABL1, ABLIM3, ACAA2, ACAD11, ACADSB, ACD, ACKR3, ACLY, ACO1, ACOX3, ACSBG1, ACSF3, ACSL1, ACSS1, ACTB, ACTN1, ACTR2, ACTR3, ACVR2B, ADA2, ADAMTS4, ADAMTS9, ADAT1, ADCK2, ADD1, ADGRL3, ADGRV1, ADIPOR2, ADK, ADM, ADORA2B, ADPRM, AFG2B, AGFG1, AGGF1, AGO2, AGRN, AHCY, AHNAK2, AIFM2, AIMP2, AK1, AKAP12, AKAP8, AKR1B1, AKT1, AKT1S1, AKT2, ALDH18A1, ALDOA, ALG14, AMOTL2, AMPD3, ANAPC16, ANGEL2, ANGPTL2, ANKH, ANKRD11, ANLN, ANO10, ANP32E, ANXA1, ANXA2, ANXA4, AP1S2, AP2M1, AP3D1, AP4E1, APBB1, APH1A, APLP2, APOBEC3B, APOBEC3G, APOD, APOE, ARAF, ARAP1, ARAP2, ARF5, ARF6, ARFGAP3, ARFIP2, ARHGAP18, ARHGAP19, ARHGAP26, ARHGAP39, ARHGAP45, ARHGAP5, ARHGDIA, ARHGDIB, ARHGEF1, ARHGEF25, ARHGEF7, ARID4B, ARID5A, ARID5B, ARIH1, ARL6IP5, ARL8B, ARLN, ARMC6, ARMC8, ARRB2, ARRDC4, ASAH1, ASAP1, ASCC1, ASCC3, ASF1B, ASIC4, ASNS, ASPM, ASS1, ATF2, ATF3, ATF5, ATG4C, ATG9A, ATP10D, ATP11A, ATP1B1, ATP2A1, ATP2A2, ATP2A3, ATP2B4, ATP5F1B, ATP5F1D, ATP5MC1, ATP5MC3, ATP5ME, ATP5MG, ATP5PO, ATP6AP1, ATP6V0E1, ATP6V1B1, ATP6V1G1, ATP7A, ATP9A, ATR, ATRN, AURKA, B3GNT5, B4GALT3, BAD, BAIAP2, BAMBI, BAP1, BARD1, BAZ2B, BBIP1, BBS4, BBS7, BBX, BCAR3, BCAT1, BCL11A, BCL2L1, BCL6, BCLAF1, BCLAF3, BET1, BET1L, BEX4, BHLHA15, BIN1, BIRC5, BLMH, BMP1, BMP6, BMPER, BNIP3L, BOP1, BORA, BRCA1, BRCA2, BSCL2, BTG1, BTG3, BTN3A3, BUB1B, BZW2, C19orf25, C1QL1, C1QTNF3, C1R, C20orf96, C2CD2L, CA12, CA8, CAB39, CACNB1, CACNB4, CAD, CADPS2, CALCOCO1, CALM1, CALM3, CALU, CAMK2D, CAMK2G, CAMKK2, CAMKV, CAPG, CAPZA1, CAPZB, CARD10, CARD8, CASP2, CASP3, CASP4, CASP6, CAV2, CAVIN1, CBL, CBLB, CBR1, CBS, CBX3, CCDC34, CCDC88C, CCL18, CCM2, CCN1, CCN2, CCNA2, CCNB1, CCNB2, CCNC, CCND3, CCNF, CCNG2, CCNH, CCNL1, CCT8, CD200, CD207, CD22, CD2AP, CD55, CD58, CD68, CD70, CD74, CD9, CDC123, CDC14B, CDC20, CDC42, CDC42BPG, CDC42EP2, CDC42EP3, CDC42EP5, CDC45, CDH1, CDH2, CDH24, CDIN1, CDK16, CDK2, CDK4, CDK5R1, CDK7, CDK8, CDKN1A, CDKN1B, CDKN2A, CDKN3, CDT1, CEBPD, CENPA, CENPE, CENPN, CENPQ, CENPU, CENPV, CENPW, CEP128, CEP250, CEP89, CFDP1, CHAC2, CHCHD1, CHCHD2, CHCHD5, CHD3, CHD7, CHEK1, CHEK2, CHKA, CHMP2B, CHPF, CHRM3, CHST11, CHST6, CHST7, CHSY3, CIB1, CIBAR1, CITED2, CKB, CKLF, CKMT2, CKS1B, CKS2, CLDN7, CLGN, CLIC4, CLN5, CLOCK, CLP1, CLSTN3, CMPK2, CNOT10, COG2, COL11A1, COL11A2, COL15A1, COL18A1, COL3A1, COL4A5, COL5A2, COL9A3, COMMD3, COPB1, COPE, COPG2, COQ7, COTL1, COX6A1, COX7A2L, COX8A, COXFA4, CPAP, CPE, CPEB4, CPSF6, CRABP1, CRAT, CREBBP, CREBL2, CREBZF, CREM, CRK, CRTAP, CRYM, CS, CSE1L, CSF1, CSNK2A1, CSNK2A2, CSNK2B, CTAG2, CTDNEP1, CTIF, CTNNB1, CTNND1, CTPS1, CTSB, CTSH, CTSL, CUL1, CWC15, CXCR4, CXXC5, CYB5R1, CYBB, CYCS, CYFIP1, CYLD, CYP1B1, CYP26B1, CYP2J2, DAAM1, DACH1, DAP3, DAZAP1, DBI, DBNL, DBT, DCAF16, DCLRE1A, DCP2, DCTN6, DDA1, DDAH1, DDAH2, DDB2, DDIT4, DDR1, DDX18, DDX19A, DDX21, DDX28, DDX46, DDX47, DDX59, DEGS1, DENND1B, DENR, DEPTOR, DESI1, DGCR6, DGKB, DGKG, DHCR24, DHFR, DHRS2, DHRS7, DHX8, DHX9, DIABLO, DIDO1, DLAT, DLG1, DLGAP5, DLX5, DMAC2L, DNAJA1, DNAJB11, DNAJB4, DNAJB5, DNAJB6, DNAJB9, DNAJC15, DNAJC19, DNAJC7, DNM1, DNM1L, DNM2, DOCK1, DOLK, DPM2, DPM3, DPP8, DPY19L1, DPYSL3, DPYSL5, DSG2, DST, DSTN, DTL, DTNA, DUS3L, DUSP1, DUSP22, DUSP3, DUSP6, DUSP7, DUSP9, DYNLL1, DYNLT3, E2F1, E2F2, EBP, ECHDC2, ECHS1, ECI2, ECM1, ECT2, EDA2R, EDEM1, EDEM2, EEA1, EEF1G, EFTUD2, EGLN2, EGLN3, EHD1, EHHADH, EHMT1, EI24, EIF2AK2, EIF2AK3, EIF2S2, EIF3A, EIF3D, EIF3G, EIF3H, EIF3I, EIF4A2, EIF5, ELF1, ELK1, ELL2, ELOVL5, EMD, EMILIN2, EMP3, ENAH, ENG, ENGASE, ENO2, ENPP2, EP300, EPB41L4B, EPHA2, EPHX4, EPN2, EPS8, EPS8L2, ERBB2, ERCC2, ERGIC3, ERLIN1, ERVMER34-1, ESCO2, ESPN, ETFDH, ETNK1, ETNPPL, ETS2, ETV3, ETV4, ETV5, EVA1B, EVI2A, EXOSC2, EXOSC5, EXOSC9, EXT1, F11R, F3, FADS1, FADS2, FADS3, FAF1, FAM107B, FAM114A1, FAM120A, FAM133B, FAM13B, FAM162A, FAM171A1, FAM171B, FAM174B, FAM234B, FAM89A, FANCI, FARS2, FBLN1, FBN2, FBP1, FBXO11, FBXO4, FBXO45, FBXO5, FBXO7, FBXW11, FBXW2, FCGR2A, FEN1, FERMT2, FEZ1, FGD1, FGD6, FGFR1, FGFR2, FGFR3, FH, FHL1, FHL2, FHL3, FHOD1, FIBIN, FIGN, FIGNL1, FKBP5, FLNB, FNBP1, FNBP4, FOS, FOSB, FOSL1, FOXC1, FOXM1, FOXO3, FOXO4, FRRS1, FSCN1, FURIN, FUT4, FUT8, FXN, FXYD6, FYN, FZD3, FZD8, G3BP1, G3BP2, G6PD, GAB2, GABBR1, GABPB2, GAD1, GADD45A, GADD45B, GALE, GALK2, GALNT6, GALT, GART, GAS2, GAS6, GATM, GBA1, GBE1, GBP1, GBP2, GCLC, GCLM, GDI1, GEMIN2, GEMIN5, GEN1, GFER, GGCX, GGH, GJB2, GLB1L2, GLO1, GLUD2, GMEB1, GMNN, GMPS, GNA11, GNAI1, GNAI2, GNAI3, GNAS, GNB1, GNB3, GNB4, GNB5, GNG11, GNL1, GNL2, GNPDA1, GPATCH2, GPATCH8, GPCPD1, GPD1L, GPI, GPNMB, GPR176, GPS2, GRAMD2A, GRB2, GREB1, GRHL1, GRK4, GRPEL1, GSK3A, GSK3B, GSN, GSTA4, GSTK1, GTF2E1, GTF2F1, GTF3C4, GUCY1B1, GUK1, GYPC, H2AX, H2AZ2, H2BC13, H2BC15, H2BC21, H2BC9, H3C12, H3C6, H4C13, H4C4, H4C8, HACL1, HADHB, HAGH, HAPLN1, HAX1, HBEGF, HBS1L, HCFC1R1, HDAC1, HDAC2, HDAC9, HDDC2, HDGF, HDLBP, HEATR1, HEBP2, HECTD1, HEG1, HERC1, HES1, HEY2, HIC2, HIF1A, HIGD1A, HIGD2A, HLA-DPB1, HLA-DRA, HLA-F, HMGB1, HMGCR, HMGCS1, HMGN3, HMGN5, HNRNPA0, HNRNPA1, HNRNPD, HNRNPH1, HPS1, HRAS, HS6ST2, HSD17B10, HSP90AB1, HSP90B1, HSPA14, HSPA5, HSPA8, HSPB1, HSPD1, HSPE1, HSPG2, HSPH1, HUWE1, IARS1, ICAM1, ICAM3, ID1, ID2, IDH3B, IDI1, IDS, IER2, IER5, IFI44, IFI6, IFIT3, IFITM1, IFNAR2, IFNGR1, IFRD1, IFT122, IGF2BP2, IGFBP2, IGFBP4, IGFBP7, IGHMBP2, IGSF11, IKBKB, IKBKE, IKZF4, IL10RB, IL12A, IL12RB2, IL17RB, IL18BP, IL4R, IL6ST, ILF3, IMP4, INCENP, ING1, ING4, INHA, INO80, INPP4B, INPP5A, INPP5K, INSIG1, INTS4, INTS6, IQGAP1, IQGAP3, IRAK4, IRF3, IRF9, IRS2, IRX3, ISCU, ISOC1, ITGA2, ITGA5, ITGB1BP1, ITGB5, ITM2C, ITPK1, ITPKC, ITPR2, ITPR3, ITSN1, JAG2, JMJD1C, JRKL, JUN, JUND, KALRN, KANK2, KARS1, KAT2A, KAT2B, KAT6A, KAT8, KCNH2, KCNIP2, KCNJ10, KCNMB4, KCNQ5, KDM4B, KDM6B, KIAA0930, KIAA1549L, KIF14, KIF20A, KIF20B, KIF24, KIF2A, KIF4A, KIFAP3, KLF10, KLF4, KLF5, KLF6, KLF9, KMT2A, KNOP1, KNSTRN, KPNA2, KPNA3, KPNB1, KRAS, KREMEN1, LAMA1, LAMA3, LAMA4, LAMB1, LAMTOR5, LANCL2, LAP3, LAPTM4A, LARS2, LBR, LCLAT1, LCORL, LEF1, LEPR, LEPROTL1, LGALS1, LGMN, LHFPL6, LHPP, LIF, LIFR, LIG1, LIMA1, LIMK1, LIMS1, LIPA, LLGL1, LMAN1, LMNA, LMNB2, LMO4, LPAR2, LPIN2, LPP, LRP2, LRP5, LRP8, LRPPRC, LRRC40, LRRC8B, LRRN1, LSM14A, LSM4, LSM5, LST1, LY6E, LY96, LYN, LYPD3, MAD1L1, MAD2L1, MAD2L2, MAFF, MAG, MAGEA1, MAK16, MAL, MAML1, MAML3, MAMSTR, MAN1C1, MAP1S, MAP2K1, MAP2K2, MAP2K3, MAP2K6, MAP2K7, MAP3K1, MAP3K11, MAP3K12, MAP3K13, MAP3K20, MAP3K4, MAP3K9, MAP4K1, MAP4K2, MAP4K4, MAPK1, MAPK10, MAPK11, MAPK13, MAPK14, MAPK3, MAPK6, MAPK8, MAPK8IP1, MAPK8IP3, MARCKS, MARK4, MAST2, MBOAT7, MBP, MCAM, MCAT, MCEE, MCL1, MCM3, MCM4, MCM5, MCM6, MDM2, MDM4, ME3, MECOM, MED13, MED16, MED17, MED21, MED24, MEF2C, MELK, MET, METTL25, METTL9, MFF, MFGE8, MGAT2, MGP, MGST2, MICAL2, MIIP, MKI67, MLLT11, MLLT3, MMP15, MMP2, MNAT1, MNT, MOCOS, MOGAT1, MOSPD3, MPHOSPH6, MPP1, MPP7, MPZL2, MRPL19, MRPL4, MRPL55, MRPS16, MRPS24, MRS2, MSANTD3, MSH2, MSRB2, MSX1, MT1X, MT2A, MTCL1, MTIF2, MTMR1, MTMR3, MTMR7, MTOR, MX1, MYADM, MYBBP1A, MYBL2, MYD88, MYEF2, MYH9, MYLK, MYO1D, MYO5C, MYO9B, MYOT, NAA15, NAA38, NABP1, NACA, NADK2, NAE1, NAMPT, NAP1L1, NAPA, NAT1, NBEA, NBL1, NBN, NCAM1, NCAPG, NCBP1, NCOA2, NCOA4, NCOR2, NDFIP1, NDFIP2, NDRG1, NDUFA1, NDUFA8, NDUFA9, NDUFB6, NDUFB7, NDUFB9, NDUFS1, NDUFS3, NECTIN2, NEDD8, NEIL2, NEK2, NEK6, NELFA, NES, NET1, NF1, NF2, NFE2L2, NFIC, NFIL3, NFKB1, NFKBIA, NFKBIE, NFKBIL1, NFKBIZ, NFYA, NFYB, NGFR, NIFK, NIM1K, NINJ1, NIPSNAP3B, NKX2-3, NME1, NME3, NMI, NMRK1, NOCT, NOG, NOL3, NOL8, NOLC1, NOTCH2, NOTCH4, NOVA1, NPC2, NPLOC4, NPM1, NPM2, NPR3, NQO1, NR1H2, NR2F2, NR3C2, NR4A1, NRCAM, NSMCE2, NT5C3A, NTHL1, NUCB2, NUP133, NUP160, NUP205, NUP214, NUP50, NUP54, NUP98, NXN, OAZ2, OFD1, OGDH, OGFRL1, OLAH, ONECUT2, OPCML, OPTN, ORC4, OSGEPL1, OSTM1, OTUD3, OTUD4, OTULINL, OXCT1, OXSR1, P2RX6, P2RY1, PABPC1, PABPN1, PAFAH2, PAGE1, PAICS, PAK1, PAK3, PALD1, PANK2, PANK3, PAQR6, PARD6A, PARK7, PARN, PARP1, PARP12, PARP4, PARP9, PC, PCCB, PCDH11X, PCDH7, PCF11, PCGF2, PCLAF, PCM1, PCYT1B, PDCD10, PDE6B, PDE7B, PDGFA, PDGFC, PDGFD, PDGFRA, PDIA3, PDK1, PDLIM4, PDLIM5, PDPK1, PEG10, PELI1, PELI2, PEMT, PERP, PET100, PEX12, PEX5, PFAS, PFDN5, PFKFB3, PFN2, PGK1, PGLS, PGM3, PGRMC1, PGS1, PHGDH, PHLDA1, PIF1, PIGG, PIGO, PIGQ, PIGT, PIGU, PIK3CA, PIK3IP1, PIK3R1, PIK3R3, PIK3R4, PIP5K1A, PISD, PIWIL4, PJVK, PKD1, PKD2, PKIB, PKIG, PLA2G12A, PLAAT4, PLEKHA2, PLEKHB2, PLEKHF2, PLIN2, PLK1, PLK2, PLOD2, PLPP1, PLPP3, PLSCR1, PLTP, PLXNC1, PMAIP1, PML, PMP22, PMPCA, PNKP, PNP, PNPLA2, POLA1, POLD1, POLD4, POLM, POLR2A, POLR2J, POLR2K, POLR2L, POT1, POU2F1, POU6F1, PPARA, PPARD, PPFIBP1, PPP1CB, PPP1R15A, PPP1R15B, PPP1R16B, PPP1R3C, PPP1R3D, PPP2CA, PPP2R1A, PPP2R5B, PPT1, PRAME, PRC1, PRDM2, PRDX1, PRDX3, PRDX6, PRELID2, PRICKLE3, PRIM1, PRIM2, PRKAA1, PRKACA, PRKACB, PRKAR1A, PRKAR2A, PRKAR2B, PRKCA, PRKCD, PRKCE, PRKCZ, PRKRA, PRKX, PROCR, PROM1, PRP4K, PRPF31, PRPF6, PRR3, PRR5, PRRC1, PRRC2A, PRUNE1, PSAT1, PSEN1, PSEN2, PSENEN, PSMA1, PSMA3, PSMA6, PSMB2, PSMB3, PSMB4, PSMB6, PSMC2, PSMC3, PSMC6, PSMD10, PSMD12, PSMD13, PSMD14, PSMD2, PSMD3, PSMD4, PSMD5, PSMD7, PSMD8, PSMD9, PTGR1, PTK2B, PTMA, PTN, PTP4A3, PTPN1, PTPN11, PTPN13, PTPN2, PTPRE, PTTG1, PURA, PXN, PXYLP1, PYCR2, PYGB, PYROXD2, QDPR, QPRT, RAB11FIP2, RAB14, RAB20, RAB28, RAB31, RAB34, RAB6B, RAB8B, RAB9A, RABAC1, RABIF, RAC1, RACGAP1, RACK1, RAD1, RAD17, RAD23A, RAD23B, RAD51AP1, RAD51B, RAD51C, RAD54B, RADX, RALA, RALBP1, RALGPS1, RAMP1, RAP1A, RAP2C, RAPGEF4, RAPGEFL1, RARA, RARB, RASA1, RASA2, RASAL1, RASGRP3, RBBP5, RBBP8, RBFOX1, RBFOX2, RBL1, RBM5, RBM8A, RBMS1, RBPMS, RBX1, RCAN3, RCBTB2, RCC1, RCN3, RDH11, RDX, RECQL4, RECQL5, REEP5, RELA, RER1, RETREG1, RETSAT, RFC2, RFC3, RFC4, RFFL, RGS14, RGS16, RGS2, RGS3, RGS5, RHOA, RHOB, RHOT2, RIC8A, RIOK3, RIPK1, RIPK2, RIPOR2, RNASE4, RNASEH2C, RND3, RNF11, RNF125, RNF14, RNF144B, RNF4, RNF7, RNGTT, ROCK2, RPA1, RPA2, RPA3, RPA4, RPL11, RPL13, RPL23A, RPL24, RPL27A, RPL28, RPL32, RPL36, RPL37A, RPL39L, RPL4, RPLP0, RPN1, RPS10, RPS11, RPS12, RPS19, RPS23, RPS24, RPS25, RPS26, RPS27A, RPS27L, RPS5, RPS6KA1, RPS6KA3, RPTOR, RRAGC, RRAGD, RRM2, RRM2B, RSBN1, RSRP1, RSU1, RTEL1, RTN3, RTN4, RTP4, RUNX2, RUVBL1, RUVBL2, RYBP, S100A10, S100A11, S100A13, S100A16, S100PBP, SACK1D, SAMD4A, SAMD8, SAMTOR, SAP18, SAP30, SARNP, SAT1, SATB1, SCARA3, SCD, SCG5, SCHIP1, SCLY, SCN1B, SCP2, SCRG1, SCRN1, SCYL1, SDC4, SEC14L1, SEC24D, SEC61A2, SEL1L3, SEMA3B, SEMA4A, SEMA4G, SEPHS1, SERBP1, SERINC1, SERPINA5, SERPINH1, SERTAD1, SESN1, SETD7, SF1, SFMBT1, SFRP2, SFXN1, SFXN3, SGK3, SGPL1, SGSM3, SH2B2, SH3BGRL, SH3GLB1, SHC3, SHLD2, SHMT1, SHMT2, SHOX2, SHROOM2, SIAH1, SIK1, SIM2, SIN3A, SIRPA, SIRT3, SIRT5, SIVA1, SKA1, SKI, SLBP, SLC12A2, SLC12A6, SLC17A5, SLC1A4, SLC1A5, SLC22A23, SLC25A13, SLC25A28, SLC25A4, SLC25A40, SLC2A4, SLC30A1, SLC31A2, SLC35C1, SLC36A1, SLC38A1, SLC39A1, SLC5A3, SLC7A11, SLC7A2, SLC7A5, SLC8A3, SLC9A1, SLC9A7, SLC9A8, SLCO4A1, SLCO5A1, SLU7, SMAD2, SMAD3, SMAD4, SMARCA5, SMARCAL1, SMARCB1, SMARCD2, SMC1A, SMC2, SMC5, SMG5, SMG6, SMIM13, SMIM26, SMOX, SMPD1, SMURF1, SNAP23, SNAPC2, SNAPIN, SNRPA, SNRPB, SNRPD1, SNRPF, SNTA1, SNX2, SOCS3, SOD1, SORBS1, SORBS2, SOS1, SOS2, SOX4, SP1, SP100, SP110, SPATA17, SPATA2L, SPEF2, SPHK1, SPP1, SPRED2, SPRYD3, SPTLC1, SQLE, SRC, SRCAP, SRD5A1, SRGN, SRPK1, SRPRB, SRSF6, SRSF7, SS18L1, SSBP3, ST6GALNAC3, ST6GALNAC4, STARD13, STAT1, STAT2, STC1, STEAP1, STIM1, STK17A, STOML2, STRADA, STRADB, STS, STUB1, STX2, SUB1, SUCLA2, SUGP2, SUN1, SUPT5H, SURF1, SUSD6, SUZ12, SYMPK, SYNE2, SYNPO, TAB2, TACC1, TACC3, TAF10, TAF11, TAF12, TAF13, TAF15, TAF1C, TAF4B, TAF8, TAF9B, TAFA3, TAGLN, TALDO1, TANC2, TAOK2, TARS2, TAX1BP1, TBC1D7, TBC1D8, TBCA, TBK1, TBL1XR1, TCF20, TCF4, TCF7, TCF7L2, TCIRG1, TCN1, TCP1, TENT4A, TENT5A, TERF2, TET2, TFAM, TFAP4, TFPI2, TFRC, TGFA, TGFB1I1, TGFB2, TGFBR2, TGFBR3, TGIF1, TGIF2, THAP12, THBS2, THBS4, THEMIS2, THOC6, THOP1, TIMELESS, TIMM10, TIMM8B, TIMP1, TIMP2, TJP1, TJP2, TK1, TM7SF3, TMCC1, TMED10, TMEM132A, TMEM141, TMEM158, TMEM163, TMEM164, TMEM176B, TMEM184C, TMEM187, TMEM45A, TMEM8B, TMEM97, TMSB15B, TMX4, TNC, TNFAIP3, TNFAIP6, TNFRSF10B, TNFRSF11A, TNFRSF14, TNFRSF21, TNFSF10, TNFSF13, TNIP1, TNRC6A, TOB1, TOLLIP, TOM1L1, TOP2A, TOP2B, TOX, TOX4, TP53, TPD52, TPD52L1, TPM1, TPM2, TPX2, TRABD, TRAF2, TRAF3, TRAF5, TRAFD1, TRAM1, TRAPPC10, TRAPPC13, TRAPPC4, TRIB1, TRIB2, TRIM14, TRIM2, TRIM23, TRIM27, TRIM28, TRIM32, TRIM37, TRIP6, TRNT1, TRPC1, TRPM2, TRPS1, TRPV1, TSC1, TSPAN4, TSPAN5, TSPAN6, TSPAN7, TSPAN9, TTC3, TUBB4A, TUBB6, TUBGCP3, TULP4, TWF1, TWF2, TXN, TYR, UBA7, UBE2C, UBE2D2, UBE2T, UBE2V1, UBE4B, UBR5, UBR7, UBTF, UCHL1, UCHL5, UCP2, UGGT1, UGT2B7, UHRF1, UNC119, UPF3A, UPRT, UQCRHL, URGCP, USF2, USP24, USP25, USP9X, UTP3, UTP4, VAMP2, VAMP5, VAPB, VARS1, VARS2, VCAN, VDAC2, VEGFA, VEGFB, VEZF1, VIM, VPS26B, VPS52, VPS53, VTI1B, VWF, WARS1, WASF3, WDFY1, WDR36, WDR81, WDR90, WFDC2, WIPF1, WLS, WNK1, WRN, WSB2, WWC2, WWOX, WWTR1, XBP1, XPNPEP1, XPO1, XRCC5, XRCC6, YAP1, YTHDC2, YWHAE, YWHAH, YWHAQ, YWHAZ, YY1AP1, ZBTB18, ZBTB20, ZBTB35, ZDHHC2, ZDHHC8, ZEB2, ZFP36L2, ZFP64, ZFPL1, ZMAT3, ZMYM2, ZMYND11, ZMYND8, ZNF132, ZNF37A, ZNF503, ZNF529, ZNF532, ZNF548, ZNF580, ZNF641, ZNF652, ZNF667, ZNF675, ZNF682, ZNF704, ZNF75D, ZNF799, ZNF808, ZPR1, ZSCAN18, ZSCAN2, ZYG11B, ZYX

Column: NIHMS882515-supplement-Supp_Table_4.xlsx-GSEA_Genesets_Analyzed-DLD
Caption: to annotate differentially enriched biological pathways (Fig. 2b, c, Extended Data Fig. 4, and **Supplementary Table 4a–f**)
Genes (1821): A2M, AAAS, ABCA3, ABCA7, ABCA8, ABCE1, ABCF1, ABHD13, ABHD14A, ABHD15, ABHD3, ABI1, ABL1, ABL2, ACADM, ACAT2, ACKR3, ACLY, ACOT13, ACOT2, ACOT7, ACP1, ACP5, ACTB, ACTG2, ACTN1, ACTN4, ACVR1B, ACVR2A, ACY1, ADAM12, ADAM19, ADARB1, ADCK2, ADCY9, ADIPOR2, ADISSP, ADM, ADPRM, ADRA1A, ADSL, AEBP1, AFAP1L2, AFF4, AGPAT1, AGPAT3, AGPS, AGRN, AIMP1, AIRIM, AK3, AKAP10, AKAP12, AKAP13, AKAP8L, AKAP9, AKT1, AKT2, AKT3, ALAD, ALDH3B1, ALDH4A1, ALDH9A1, ALG5, AMD1, AMFR, AMMECR1, AMOT, AMOTL2, ANAPC10, ANAPC11, ANAPC13, ANG, ANKRD49, ANP32A, ANP32E, ANXA2, ANXA5, AP1S1, AP1S2, AP1S3, AP2S1, AP3M1, APBA3, APC, APEX1, APH1B, APLP1, APMAP, APOOL, APP, APTX, AQR, AR, ARAF, ARAP1, ARF6, ARFGEF1, ARFGEF2, ARFGEF3, ARG2, ARHGAP35, ARHGDIA, ARHGEF11, ARID4B, ARIH1, ARIH2, ARK2N, ARMC9, ARMCX6, ARNT2, ARPC1A, ARPC5, ARPC5L, ARPP19, ARPP21, ARRB1, ARRB2, ASAP1, ASF1B, ASNS, ASPM, ASS1, ASXL1, ATF2, ATF3, ATF4, ATF7IP, ATG16L1, ATG4B, ATG9B, ATM, ATP10D, ATP13A3, ATP1B1, ATP2A1, ATP2A2, ATP2A3, ATP2B1, ATP2B4, ATP2C1, ATP5F1A, ATP5F1B, ATP5MC3, ATP5PB, ATP5PD, ATP5PF, ATP6V0A2, ATP6V0C, ATP6V0E2, ATP6V1A, ATP6V1C2, ATP7A, ATP7B, ATP8B1, ATP9B, ATR, ATRN, ATXN2, AUH, AURKA, B2M, B3GALNT1, B3GAT1, B4GALT1, B4GALT6, BAD, BAG5, BARD1, BCAS2, BCAT1, BCOR, BEST1, BET1, BEX1, BFAR, BHLHE40, BICD2, BIN1, BIRC2, BIRC5, BLMH, BLOC1S6, BLZF1, BMI1, BMP1, BMP2, BMP8A, BMPER, BNIP3, BOLA1, BRAF, BRD3, BRSK2, BSG, BTD, BTG1, BTG2, BTN2A1, C1orf54, C2, C3orf18, C7orf25, CA12, CA14, CAB39, CADM1, CALM1, CALM3, CAMK2G, CAMKK2, CAND1, CANX, CAPG, CAPN2, CAPS, CARD10, CARS1, CASP2, CASP3, CASP7, CASP8, CAST, CAT, CAV2, CBFB, CBL, CBLB, CBX1, CBX3, CCDC102A, CCDC110, CCDC78, CCDC90B, CCN1, CCNB2, CCND1, CCND3, CCNE1, CCNG1, CCNG2, CCT3, CCT6B, CD164, CD200, CD22, CD36, CD74, CDC20, CDC25A, CDC42BPA, CDC42BPG, CDC42EP4, CDC73, CDCA8, CDH1, CDH13, CDK1, CDK12, CDK2, CDK2AP2, CDK7, CDK9, CDKL5, CDKN1A, CDKN1B, CDKN1C, CDKN2C, CDV3, CEBPB, CEBPD, CEBPG, CELF2, CENPA, CEP164, CEP350, CEP43, CFLAR, CHAF1A, CHD4, CHEK1, CHEK2, CHFR, CHMP1A, CHRM1, CHRNB1, CHST3, CHST7, CHSY1, CHUK, CIAPIN1, CIP2A, CITED2, CKS1B, CLCN3, CLCN4, CLCN7, CLDN15, CLDN7, CLEC2D, CLIC4, CLIP1, CLMP, CLN5, CLN6, CLPX, CLSTN3, CLTB, CNOT1, CNOT6, COA3, COBLL1, COCH, COL11A1, COL16A1, COL19A1, COL4A5, COL4A6, COLGALT1, COPS2, COPS3, COQ8A, COTL1, COX10, COX5A, COX5B, COX6C, COX7A2, COX7C, CPEB4, CPM, CPSF1, CPSF3, CRACD, CRAT, CREB1, CREBBP, CRIP2, CRK, CRYAB, CSF1, CSK, CSNK2B, CSRP1, CSTF2, CTBP1, CTBP2, CTCF, CTHRC1, CTNNB1, CTNND1, CTNS, CTSA, CTSB, CTSL, CTTN, CUL1, CUL3, CX3CL1, CXADR, CXCR4, CXXC1, CYB5A, CYB5R3, CYBB, CYBRD1, CYC1, CYCS, CYFIP1, CYP27A1, CYTH1, CYTH3, CZIB, DAD1, DAP3, DARS1, DCBLD2, DCP2, DCTPP1, DDAH1, DDIT4, DDR2, DDT, DDX10, DDX17, DDX23, DDX3X, DDX5, DEDD, DEK, DENND10, DENND1B, DENND2B, DEPDC1B, DEPDC7, DESI2, DGAT1, DGKD, DGKG, DGLUCY, DGUOK, DHRS2, DHX9, DIRAS1, DKC1, DMC1, DMD, DMXL1, DNAJB1, DNAJB5, DNAJC17, DNAJC19, DNAJC8, DNASE2, DNM1L, DNM2, DNTTIP2, DOCK1, DOK4, DOP1A, DPM3, DPY19L1, DSEL, DSN1, DTD2, DTL, DTYMK, DUSP10, DUSP12, DUSP22, DUSP26, DUSP6, DUSP9, DUT, DYNC1I1, DYNC1LI2, DYNC2I2, DYNLL1, DYRK1A, DYRK4, E4F1, EARS2, EBLN2, EBNA1BP2, ECHS1, ECSIT, ECT2, EDC4, EDF1, EFHD2, EFNB3, EGLN3, EGR1, EGR2, EHMT1, EIF2AK3, EIF2AK4, EIF2S1, EIF3A, EIF3B, EIF3C, EIF3D, EIF3E, EIF3H, EIF3K, EIF4EBP1, EIF4ENIF1, EIF5B, ELF2, EML4, EMP1, EMP3, ENC1, ENO3, ENPP1, EPB41, EPB41L4B, EPHB2, EPHB3, EPOR, ERBB2, ERBB3, ERCC2, ERCC3, ERCC4, ERCC8, ERI3, ERP44, ESD, ESPN, ETHE1, ETNK1, ETV4, EVI2A, EVL, EXT1, EXT2, F11R, F12, F3, F8A1, FABP5, FADS1, FADS2, FAF2, FAH, FAIM, FAIM2, FAM110B, FAM149A, FAM162A, FAM222A, FAM3C, FAN1, FANCC, FANCD2, FANCF, FBLN1, FBN2, FBRSL1, FBXO3, FBXO5, FBXO7, FCGRT, FDPS, FDX1, FERMT1, FERRY3, FES, FEZ2, FGF13, FGFBP3, FGFR2, FGFR4, FGGY, FH, FHL2, FHOD3, FIBP, FIRRM, FKBP11, FLAD1, FLNB, FLOT1, FLRT3, FLT3LG, FMR1, FN1, FNBP4, FNIP1, FOS, FOSB, FOXO1, FOXO4, FRAT2, FRMD4A, FRS3, FST, FURIN, FUS, FUT8, FUZ, FZD2, G3BP2, GABARAP, GABARAPL1, GAD1, GADD45A, GADD45G, GALE, GALK2, GALNS, GALNT1, GALNT13, GALNT3, GALNT7, GART, GAS1, GAS2, GAS2L1, GAS6, GAS7, GBE1, GBP1, GBP2, GCA, GCAT, GCHFR, GCLM, GCNT1, GEMIN2, GEMIN5, GET3, GFOD1, GFPT1, GFUS, GINS2, GJA1, GLA, GLI3, GLMN, GLS, GLUD1, GM2A, GMFG, GMPPA, GNAI1, GNAI2, GNAO1, GNAQ, GNAS, GNAZ, GNB2, GNB4, GNE, GNG11, GNG2, GNS, GOLGA7, GOLPH3, GOLPH3L, GOSR2, GPAA1, GPAM, GPANK1, GPATCH4, GPATCH8, GPN3, GPR107, GPR156, GPR160, GPSM2, GPX3, GRB2, GREB1, GRIA3, GRIN2B, GRPEL1, GSK3A, GSK3B, GSN, GSPT2, GSTA4, GSTM1, GSTM2, GSTM4, GTF2E2, GTF2F2, GTF2H4, GTF3A, GTPBP10, GUK1, H2AX, H2AZ2, H2BC12, H2BC15, H2BC5, H2BC9, H3C10, H3C4, H4C12, H4C3, HBD, HBEGF, HDAC5, HDHD5, HDLBP, HEBP1, HEMK1, HERPUD1, HERPUD2, HES1, HES6, HESX1, HINT1, HIP1, HJURP, HK2, HLA-A, HLA-C, HLA-DMB, HLA-DRA, HLA-F, HLCS, HMGB1, HMGCR, HMGN4, HNRNPAB, HNRNPF, HNRNPH2, HNRNPR, HOXD10, HOXD13, HPS4, HRAS, HSD17B10, HSPA13, HSPA1B, HSPA6, HSPA8, HSPB1, HSPD1, HSPE1, HSPG2, HSPH1, HYOU1, IARS1, ICAM1, ID1, ID2, ID3, ID4, IDE, IDH3A, IDH3B, IDS, IER2, IFI30, IFI44, IFNGR1, IFRD2, IFT38, IFT80, IFT88, IGF1R, IGF2BP3, IGF2R, IKBKG, IKZF4, IL16, IL17RB, IL1RAP, IL27RA, IL4R, IL6ST, ILF2, ILF3, ILK, IMPA2, IMPDH1, INAVA, INPP1, INPP4B, INPP5K, INPPL1, INSR, INTS5, IP6K2, IPO4, IPO5, IPO7, IRAK1, IRF4, IRF9, ISG15, ISG20, ITCH, ITGA1, ITGA6, ITGAE, ITGB3, ITGB5, ITPKA, ITPR3, JAG1, JAG2, JAK2, JRKL, JUN, JUNB, KALRN, KANK1, KANK2, KARS1, KAT5, KATNA1, KATNBL1, KBTBD2, KCNH2, KCNJ10, KCNQ5, KCTD11, KCTD12, KDM4B, KDM7A, KHDRBS3, KIAA0040, KIAA1217, KIF1A, KIF1C, KIF20A, KIF20B, KIF23, KIF2A, KIF4A, KIFC1, KLC1, KLF10, KLF11, KLF13, KLF15, KLF7, KLHL29, KLHL9, KNL1, KPNA1, KPNA2, KRABD3, KRAS, KRIT1, KRT18, LAMA1, LAMA2, LAMA4, LAMB1, LAMB2, LAMP2, LASP1, LAT, LATS1, LBR, LDHA, LDLRAD4, LEF1, LENG8, LEPR, LGALS1, LGMN, LHX6, LIG1, LIMCH1, LIMK1, LIMK2, LIN7B, LINS1, LMAN1, LMNB1, LMNB2, LMO4, LMTK1, LONP1, LPCAT3, LPCAT4, LPL, LRP1, LRPPRC, LRRC59, LRRC8C, LRRC8D, LSM10, LSM4, LSM6, LST1, LTBP1, LUC7L2, LY6E, LYN, M6PR, MAD2L1, MAF, MAFF, MAFG, MAGED1, MAGEH1, MAL, MALT1, MAMDC2, MAML1, MAML2, MAML3, MAN2B1, MAOA, MAP2K1, MAP2K2, MAP2K3, MAP2K4, MAP3K1, MAP3K11, MAP3K13, MAP3K14, MAP3K2, MAP3K5, MAP3K6, MAP3K8, MAP4, MAP4K1, MAPK1, MAPK11, MAPK14, MAPK3, MAPK4, MAPK7, MAPK8, MAPK8IP1, MAPK9, MAPKAPK2, MAPRE1, MAPRE2, MARCKS, MARF1, MARK3, MAT2A, MATN2, MATR3, MCAT, MCL1, MCM10, MCM3, MCM6, MCM7, MCMBP, MDFI, MDM2, ME2, MEAK7, MECOM, MED1, MED13L, MED16, MED17, MED18, MED24, MED25, MEIS1, MELK, MFN2, MFSD8, MGAT1, MGAT4B, MGLL, MGST2, MIB1, MICB, MIF, MINPP1, MIS12, MLLT10, MLLT11, MMP2, MNT, MOB3B, MOGAT1, MOGS, MPG, MPHOSPH9, MPPED2, MPV17, MPZL1, MRE11, MRPL19, MRPS22, MSMO1, MST1, MSX1, MT1E, MT1F, MTCH1, MTHFD1, MTIF3, MTMR4, MTRR, MTUS1, MVD, MYB, MYBBP1A, MYBL2, MYC, MYCBP, MYD88, MYEF2, MYH10, MYH9, MYO18A, MYO1D, MYO9B, MYOM1, N4BP2L2, NAAA, NADSYN1, NAP1L1, NAP1L5, NAPG, NARS2, NAV2, NBPF10, NCAM1, NCAPD2, NCK2, NCKAP1, NCOA3, NCOA7, NCOR1, NCS1, NCSTN, NDC80, NDRG1, NDST1, NDUFA1, NDUFA13, NDUFA5, NDUFB10, NDUFB8, NDUFC2, NDUFS4, NDUFS8, NEIL3, NEK2, NEK4, NEK6, NELFE, NENF, NEO1, NETO2, NFATC2IP, NFATC4, NFIB, NFIL3, NFIX, NFKB2, NFKBIA, NFKBIB, NFKBIE, NFKBIZ, NFU1, NFYA, NFYB, NHP2, NID1, NID2, NINJ1, NIT2, NKX2-2, NMB, NME1, NME2, NME4, NMI, NMT1, NMT2, NOD2, NOL4L, NOL8, NOM1, NOP2, NOSIP, NPAS2, NPAS3, NPC1, NPHP3, NPLOC4, NPM2, NPR3, NPTN, NR3C1, NR4A1, NR4A3, NRAS, NRIP3, NRP1, NSD2, NSDHL, NT5DC2, NT5E, NTAQ1, NTHL1, NUCB2, NUDT1, NUDT19, NUP107, NUP160, NUP210, NUP37, NUP54, NUP62, NUPR1, OAS1, OAT, OAZ1, OCEL1, OCLN, ODC1, OGFRL1, OGG1, OLIG2, OPA1, OPHN1, ORAI1, ORC2, OSBPL6, OSBPL7, OXSR1, P4HB, PAICS, PAIP1, PAK1, PAK2, PANK3, PAQR6, PAQR7, PARD3, PARD6A, PARD6B, PARP1, PARP12, PAX6, PBLD, PBRM1, PBX3, PC, PCDHB5, PCF11, PCK2, PCNA, PCNT, PCNX1, PDAP1, PDE3A, PDE3B, PDE4C, PDE9A, PDGFA, PDIA2, PDIA3, PDIA5, PDLIM3, PDLIM5, PDP2, PDPN, PEA15, PEBP1, PEG10, PELI1, PERP, PEX11B, PEX12, PFAS, PFDN4, PFKFB3, PFKL, PFKP, PGK1, PGLS, PGM1, PGM2, PGS1, PHACTR1, PHB1, PHF20L1, PHF3, PHGDH, PHKA2, PHLDA1, PHLDA2, PHYH, PIGF, PIGS, PIK3CA, PIK3CB, PIK3IP1, PIM1, PINK1, PKD1, PKD2, PKN2, PKP2, PLA2G3, PLA2G4A, PLAA, PLAAT3, PLAT, PLCB1, PLCB4, PLD1, PLEC, PLEKHG3, PLEKHJ1, PLIN3, PLK1, PLK2, PLK3, PLK4, PLP2, PLPBP, PLPP3, PLSCR1, PLXND1, PMEPA1, PMF1, PMM1, PMP2, PMP22, PNISR, PNP, PNPO, PNPT1, POFUT1, POLA1, POLD2, POLH, POLR1F, POLR2B, POLR2K, POLR2L, POLRMT, PPAN, PPARA, PPARD, PPFIA1, PPFIA3, PPIA, PPIF, PPIG, PPIL4, PPIL6, PPM1A, PPM1M, PPP1CA, PPP1R12A, PPP1R3C, PPP2R1A, PPP2R1B, PPP2R3A, PPP2R5C, PPP3CA, PPP6C, PPP6R3, PPT1, PPTC7, PRAF2, PRDX1, PRELID1, PRIM2, PRKACA, PRKACB, PRKAG1, PRKAR2B, PRKCA, PRKCE, PRKCZ, PRMT2IP, PRNP, PRP4K, PRPF3, PRTG, PSEN1, PSMA1, PSMA2, PSMA3, PSMA4, PSMA6, PSMA7, PSMB3, PSMB4, PSMB6, PSMB8, PSMC3, PSMC4, PSMD1, PSMD10, PSMD11, PSMD13, PSMD3, PSMD4, PSMD6, PSMD7, PSMD8, PSMD9, PSME1, PSTPIP2, PTDSS1, PTGDS, PTGES3, PTK2, PTK7, PTMS, PTP4A2, PTP4A3, PTPA, PTPDC1, PTPN1, PTPN12, PTPN14, PTPN18, PTPRA, PTPRD, PTPRK, PTPRZ1, PTTG1, PTTG1IP, PUS1, PUS10, PXN, PYCARD, PYCR1, PYGB, PYGL, QPRT, QSOX1, RAB11A, RAB12, RAB33A, RABEPK, RABGAP1, RAC1, RAC3, RACGAP1, RAD17, RAD23A, RAD50, RAD54L, RAD9A, RALB, RALBP1, RALY, RAMAC, RAMP2, RANBP2, RAPGEF1, RARA, RARRES1, RARRES2, RASA1, RASGRP1, RASGRP3, RASSF2, RASSF5, RBBP6, RBBP7, RBFOX2, RBM25, RBM3, RBM7, RBMS3, RBMX, RBPMS, RBX1, RCAN1, RCE1, RDH11, RECQL4, RECQL5, REEP1, REEP2, REEP3, RELA, RERE, RERG, RETREG2, RETREG3, REXO2, RFC2, RFC3, RFC4, RFC5, RFK, RGL2, RGR, RGS16, RGS19, RGS2, RGS5, RHEB, RHOA, RHOB, RICTOR, RILPL2, RIOK3, RNASE1, RNASEL, RNF144B, RNF149, RNF213, RNF7, ROGDI, RPA1, RPA2, RPA3, RPL10A, RPL15, RPL22L1, RPL24, RPL26, RPL34, RPL5, RPL7, RPS10, RPS16, RPS19, RPS23, RPS25, RPS26, RPS27, RPS27A, RPS3, RPS6KA5, RRAGC, RRAS2, RREB1, RRM2, RSF1, RSL1D1, RSU1, RTN4, RTP4, RUNX1, RUVBL2, RYBP, S100A10, S100B, SAE1, SAMHD1, SARAF, SAT1, SATB2, SCAP, SCARB1, SCD5, SCN4B, SCPEP1, SCRG1, SCUBE2, SCYL2, SCYL3, SDC1, SDCBP, SDF2, SDHA, SDR39U1, SEL1L3, SELENOS, SEMA3C, SEMA4B, SEMA4F, SEMA6A, SEMA7A, SENP1, SERBP1, SERP1, SERPINH1, SERTAD2, SESN1, SET, SETDB1, SFI1, SFPQ, SFRP1, SFXN2, SGCE, SGSM3, SH2B2, SH3BGRL3, SH3BP1, SH3GL3, SHISAL1, SHMT1, SHROOM3, SIDT2, SIPA1L1, SIPA1L2, SIRPA, SIRT1, SIRT7, SKP1, SLC11A2, SLC12A2, SLC16A3, SLC19A1, SLC1A1, SLC20A1, SLC25A13, SLC25A17, SLC25A37, SLC25A4, SLC25A44, SLC25A5, SLC27A2, SLC29A1, SLC2A3, SLC31A1, SLC31A2, SLC35F2, SLC38A2, SLC38A3, SLC39A3, SLC3A2, SLC48A1, SLC5A3, SLC7A1, SLC7A11, SLC7A3, SLC7A5, SLC7A6, SLC7A8, SLIT1, SLIT2, SLU7, SMAD2, SMAD3, SMAD4, SMG1, SMG5, SMG6, SMPD2, SMURF1, SMURF2, SNAPC5, SNAPIN, SNRK, SNRPD1, SNRPG, SNX22, SOCS4, SOD1, SOD2, SOD3, SORBS1, SORBS3, SORL1, SOS1, SOX2, SOX4, SP4, SPAG8, SPARC, SPATS2L, SPCS2, SPCS3, SPG21, SPHK1, SPMIP4, SPOCK1, SPON1, SPOP, SPP1, SPRY1, SPRY4, SPTY2D1, SQSTM1, SRC, SRD5A1, SREBF1, SRF, SRP68, SRPRA, SRRM2, SRSF2, SRSF9, SRXN1, SSH1, ST6GAL1, STAM2, STAT1, STAT3, STBD1, STIM1, STK11, STK17B, STK24, STK39, STK4, STMN1, STOM, STRADB, STRN3, STS, STX10, STX16, STX2, STX3, STX4, STX7, SULT1A1, SUOX, SUPT16H, SUPV3L1, SURF2, SUSD5, SVIL, SYNM, TAB1, TAF1, TAF10, TAF13, TAF1D, TAF2, TAF4, TAF4B, TAGLN, TAGLN2, TAL2, TANC2, TAOK2, TAOK3, TAPBP, TARS2, TBC1D1, TBC1D10A, TBC1D32, TBCE, TBL3, TCF25, TCF7, TCFL5, TCN1, TCOF1, TCTA, TERF1, TESK1, TFCP2, TFCP2L1, TFRC, TGDS, TGFA, TGFB2, TGFB3, TGFBR1, TGIF1, THEM6, THOC1, THRA, THY1, TICRR, TIGAR, TIMELESS, TIMM13, TIMM17A, TIMM23, TIMM8A, TIMP1, TIMP2, TIPIN, TIPRL, TIRAP, TLE1, TLR6, TMBIM4, TMCC1, TMED5, TMED7, TMED9, TMEFF1, TMEM107, TMEM176B, TMEM222, TMEM258, TMEM38B, TMEM45A, TMEM50B, TMEM97, TMSB10, TMSB15A, TMTC4, TMX1, TNC, TNFAIP3, TNFAIP6, TNFRSF10B, TNFRSF21, TNFRSF25, TNFSF9, TNIK, TNIP1, TNK2, TNKS, TNNI3, TNPO1, TNPO3, TNRC6A, TOB1, TOMM20, TOMM7, TOP1, TOP2A, TOPBP1, TP53, TP53I11, TP53I3, TPD52L1, TPM1, TPM2, TPPP, TPR, TPX2, TRA2A, TRADD, TRAF2, TRAF4, TRAK1, TRAM1, TRIAP1, TRIB1, TRIB3, TRIM27, TRPS1, TSC1, TSC22D4, TSHZ1, TSKU, TSPAN3, TTK, TUBA4A, TUBB, TUBE1, TUBGCP5, TUG1, TXN, TXNDC9, TXNIP, TXNRD1, TYK2, TYMP, TYRP1, U2AF2, UBAC1, UBC, UBE2B, UBE2D1, UBE2D2, UBE2D3, UBE2G1, UBE2G2, UBE2J1, UBE2K, UBE2N, UBE2T, UBE2V2, UBE3C, UBQLN2, UBR2, UCHL1, UCHL3, UCP2, UFM1, UGCG, UGGT1, UGGT2, UHMK1, ULK1, UNC13B, UPF2, UQCRB, UQCRH, USE1, USF2, USP36, USP4, USP53, USP9X, VAMP1, VAMP2, VASP, VCL, VCP, VCPIP1, VDAC1, VDAC3, VDR, VEGFA, VEGFB, VIM, VMA22, VPS37B, VWA5A, VWF, WASF3, WDFY3, WDHD1, WDR41, WEE1, WIPF1, WSB1, XPO1, XPR1, XRCC5, XRN1, XYLT1, YAP1, YARS1, YBX3, YEATS2, YIF1A, YKT6, YPEL1, YWHAH, YWHAQ, YWHAZ, ZBTB10, ZBTB17, ZBTB38, ZBTB48, ZC3H3, ZC3HAV1, ZDHHC2, ZDHHC21, ZEB1, ZEB2, ZFP36L2, ZFTRAF1, ZMYND11, ZMYND8, ZNF136, ZNF14, ZNF148, ZNF174, ZNF205, ZNF267, ZNF274, ZNF362, ZNF394, ZNF532, ZNF563, ZNF577, ZNF639, ZNF703, ZNF746, ZNF766, ZNF778, ZNF827, ZNF93, ZNHIT3, ZNRF3
